Paper: PMC8096955
Gene lists read by software from the paper's tables and supplementary files (Rummagene). Names were converted to human gene symbols, whatever the organism studied; row order is not kept.

Column: 41467_2021_Article_22658.nxml--Unnamed_1
Caption: Initially, asymmetric oxygenation of racemic indoline **1**  Reaction condition optimizationaCat.C1C2C3C4C5C6C7
Genes (6): C2 C6 C4A C5 C3 C7
